Paper: PMC8339123
Source: Rummagene, which extracts columns of genes from supplementary tables. Genes are given as human symbols even where the study used another organism, and not in the table's order.

Column: 41598_2021_94005_MOESM3_ESM.xlsx-Supplementary_Table_3-Unnamed_1
Caption: The filtered score table includes 74 genes based on significance score filter (Supplementary Table **﻿S3**)  Supplementary Table 3
Genes (74): MT-ND1, PTPRS, NR1D1, BLTP1, BCL6, CDKN2B, RPS11, CKAP2, CD44, GABARAPL1, VEGFA, ZFAND5, SUSD6, MR1, BTG2, DDR1, SQSTM1, H2BC21, SLC3A2, TIMP2, ENO2, RPL13A, RPLP0, HMOX1, ACTA2, KDM5B, TSPYL2, PLK2, CD55, LDHA, IRS2, GBP2, HDAC5, CTSB, SMAD3, CLU, PLAUR, THBS1, LGALS1, NDRG1, ANXA1, FBXO32, HBP1, OPTN, UBC, ZMAT3, GPX4, FMNL3, ICAM1, SMIM14, KDM6B, TP53INP1, SIPA1L2, AQP3, SORBS1, YPEL3, H1-2, EEF1A2, HPGD, GSN, ECM1, HERPUD1, PHF1, CD74, ABCG1, SERPINB4, APP, SEZ6L2, DBP, FAS, PBXIP1, PLTP, RASAL2, LRP1

Column: 41598_2021_94005_MOESM3_ESM.xlsx-Supplementary_Table_3-Unnamed_18
Caption: The filtered score table includes 74 genes based on significance score filter (Supplementary Table **﻿S3**)  Supplementary Table 3
Genes (65): DDB2, CCN2, NDRG1, KDM5B, FAS, BHLHE40, ARHGEF17, LGALS1, NR1D1, ANGPTL4, EPAS1, TP53INP1, TUBA4A, ICAM1, SMAD3, ENO2, KLF4, TEF, PRDM1, SERPINE1, GPX4, GADD45G, LAMB2, CLU, UNC5B, BTG2, TIMP2, ATF3, CDKN2B, EEF1A2, ECM1, MMP14, SEZ6L2, CD44, VEGFA, BMF, KDM6B, ABCA1, CITED2, BCL2L11, PERP, HBP1, CPEB4, RASAL2, BCL6, AQP3, IL1B, PLAUR, FBXO32, ABCG1, PLK2, CCNG2, FOLR1, H2BC21, ZMAT3, THBS1, SQSTM1, SLPI, CTSB, CYP1A1, FRY, SLC3A2, HMOX1, ATP2A3, TUBB6

Column: 41598_2021_94005_MOESM3_ESM.xlsx-Supplementary_Table_3-Unnamed_35
Caption: The filtered score table includes 74 genes based on significance score filter (Supplementary Table **﻿S3**)  Supplementary Table 3
Genes (100): FOLR1, CITED2, ACTA2, ENO2, H2BC12, TIMP2, ARHGEF17, HMOX1, SORBS1, GPX4, NEU1, ABCA1, DDB2, BAMBI, OPTN, CDKN1A, CYP1A1, BHLHE40, LAMB2, GADD45G, SERPINE1, SQSTM1, SLC3A2, FRY, IRF1, ATP2A3, C3, SLPI, UNC5B, AQP3, TUBA4A, IGFBP5, PLK2, HBP1, LRP1, FAS, CD44, BCL2L11, CREB3L3, HLA-DMA, CCN2, KDM5B, NOTCH3, SMAD3, DNAJB9, ECM1, DDR1, PRDM1, BMF, TP53INP1, FBXO32, SEZ6L2, THBS1, NDRG1, CD59, TEF, MMP14, ZMAT3, ATF3, PLTP, LGALS1, PBXIP1, ATOSA, TSC22D3, ICAM1, EEF1A2, CDKN2B, NR1D1, PTPRS, EPAS1, EIF2AK3, PLAUR, LGALS3, VEGFA, RASAL2, FCGRT, LTBP4, PERP, IL1B, TUBB6, CLU, MVP, H2BC21, PHF1, GAA, KDM3A, CTSB, BTG2, CPEB4, ANGPTL4, DBP, JADE2, SOX9, CCNG2, BCL6, AKAP12, KDM6B, ABCG1, ATP6V0E1, MMP11

Column: 41598_2021_94005_MOESM6_ESM.xlsx-Sheet1-Unnamed_2
Caption: dataset, 21 genes in the other dataset from our consensus dormancy-interaction network (Supplementary Table **S7﻿**)  Supplementary Table 7
Genes (39): CLU, ATF3, UBC, LGALS3, BCL6, IRS2, IGFBP5, FAS, PLK2, LRP1, CDKN2B, FBXO32, BTG2, CDKN1A, ANGPTL4, TUBB6, CCN2, ABCG1, LDHA, PLTP, CKAP2, ABCA1, MMP11, RPLP0, KLF4, BHLHE40, TP53INP1, VEGFA, TSC22D3, H2BC21, KDM3A, GBP2, THBS1, LTBP4, SIPA1L2, SERPINE1, FCGRT, GAA, GADD45A

Column: 41598_2021_94005_MOESM1_ESM.docx-1-Genes_of_top_10_list_Table_1
Caption: The 10 dormancy-associated transcriptome datasets were obtained from GEO database (Supplementary Table **S1**)  Supplementary Information
Genes (18): APP, FBXO32, NEU1, ABCG1, OPTN, CLU, VEGFA, PLAUR, CDKN2B, CTSB, EPAS1, H2BC21, THBS1, BMF, NR1D1, PLK2, H1-2, HSPA1B

Column: 41598_2021_Article_94005.nxml--PPI
Caption: The dormancy-interaction network included 139 genes and 1974 interactions (Fig. **2**)  The genes in the dormancy–interaction network and the mechanisms associated with dormancyAKAP12CD44CDKN1ADDR1EPAS1GSNHBP1IL1BNDRG1NOTCH3PLAURSMAD3THBS1TIMP2TSC22D3
Genes (10): H2BC21, THBS1, CDKN2B, FBXO32, APP, OPTN, PLAUR, H1-2, CLU, CTSB

Column: 41598_2021_Article_94005.nxml--TF-free_GR
Genes (10): CDKN2B, CTSB, EPAS1, PLK2, THBS1, CLU, VEGFA, H2BC21, FBXO32, BMF

Column: 41598_2021_Article_94005.nxml--Unnamed_4
Genes (10): OPTN, H2BC21, ABCG1, NR1D1, CLU, CDKN2B, FBXO32, NEU1, HSPA1B, CTSB

Column: 41598_2021_Article_94005.nxml--Gene_symbol
Genes (15): DDR1, NDRG1, PLAUR, HBP1, THBS1, TIMP2, EPAS1, TSC22D3, IL1B, GSN, CD44, CDKN1A, NOTCH3, AKAP12, SMAD3
